Paper: PMC7852623
Source: Rummagene, which extracts columns of genes from supplementary tables. Genes are given as human symbols even where the study used another organism, and not in the table's order.

Column: 41386_2020_774_MOESM1_ESM.docx-0-Gene_Name
Caption: data in this age range, resulting in 208 genes included in this study. Table **S1**  Supplementary
Genes (208): TAFA2, XCR1, CXCL1, OSMR, PPBP, TNFRSF13B, CCR7, CCL17, TNFSF9, IL26, IL17REL, IL38, CCL19, CCL7, TGFB3, ACVR2A, IL17RD, IL25, IL7R, CXCL5, IL10RA, CD70, IL36G, CCL25, TNFRSF18, BMPR1B, IL17RA, IL36RN, IFNA4, IFNGR1, IL15, IL11, ATF2, OSM, IFNA7, EDAR, IL2RB, ACVR1B, CCL18, TNFSF8, CCR1, CCR10, TNFRSF9, TGFB1, IFNA17, PF4, CCL23, TNFSF13B, IL36A, IL17RE, IL13, CCL22, IFNE, TAFA3, TNFRSF17, CD27, NGFR, CCL13, AMHR2, CD40, CCL24, IL10, CNTFR, TNFRSF10D, CXCR5, IFNAR2, CCL20, CCL21, IFNA5, IL4R, CXCL14, CCR4, TNFSF15, IL9, CXCL3, IL18BP, CXCR4, ENG, CTF1, TNFSF10, IFNGR2, TNFRSF10C, IFNB1, IL17D, TNFSF11, IL22RA2, IL17RB, CXCL9, IL1RAP, IL1A, IL37, CX3CR1, IL31RA, LTBR, CXCL17, IL22, IL17C, BMPR2, CXCL2, TNFRSF10A, IL17RC, CXCR6, TNFSF4, IL6ST, ACVRL1, CCR6, TNFSF18, IL15RA, TNFRSF11A, CCR2, TNFRSF4, IL11RA, CXCL11, IL20RA, TAFA5, IL36B, XCL1, IL19, TGFB2, CXCL16, IL24, RELT, IFNA8, IFNA21, TNFRSF8, CCL27, CSF3, IL1R1, IL18RAP, IFNAR1, IL10RB, BMPR1A, CXCR2, IL1B, TNFRSF10B, CCR9, LEP, IL18, IL36R, IFNA6, CCL16, IFNA2, TNFRSF25, FAS, IL22RA1, IL2RA, IFNA10, IL17B, TAFA4, TGFBR1, TGFBR3, CLCF1, TGFBR2, ACVR1, TNFRSF19, CCL28, CXCL13, IL6, IL17A, IFNK, LTA, ACVR2B, IFNA1, IFNG, CCL11, IL1R2, FASLG, TNFRSF12A, IL2, LTB, PGLYRP1, SIGIRR, IL27RA, IL6R, CCL8, IL20RB, TNF, TNFRSF1A, CCL4, IL1RN, TAFA1, LIF, TNFRSF1B, TNFRSF21, IL33R, IFNW1, IL17F, TNFSF14, TNFRSF13C, CX3CL1, CCRL2, IL4, TNFRSF11B, IL18R1, IL7, CCL2, CCL1, IL20, LEPR, CCR3, CCL26, LIFR, IL31, CXCL6, CXCL10, CCL5, CXCL12, IL21

Column: 41386_2020_774_MOESM1_ESM.docx-1-Gene
Caption: data in this age range, resulting in 208 genes included in this study. Table **S1**  Supplementary
Genes (21): IL1RAP, CCL21, TNFSF13B, TNFRSF10B, TAFA1, TNFRSF19, IL36B, ACVR1, BMPR1B, CCL7, IL17RB, OSM, TGFBR1, CXCL14, IL17A, TGFB2, TGFB3, TAFA2, CXCR4, IL27RA, CXCL3
